Paper: PMC6118096
Source: Rummagene, which extracts columns of genes from supplementary tables. Genes are given as human symbols even where the study used another organism, and not in the table's order.

Column: main.nxml--Gene_Symbol
Caption: YD (Figure 2A, left panel) and miR-139-5p (Figure 2A, right panel) in PC9-Gef cells (**Table 1**)  Top Genes that Were Upregulated in PC9-Gef Cells versus PC9 Cells and Also Affected by YD 10 nM and miR-139-5p in PC9-Gef CellsBMP4SNORD116-155AGR2VSIG1PLLPBCAS1ALPPEPHB6LPAR1GBP2EFNB1LGALS9BSPTSSBITGB4GKGPX2
Genes (15): AGR2 ALPP BCAS1 BMP4 EFNB1 EPHB6 GBP2 GK GPX2 ITGB4 LGALS9B LPAR1 PLLP SPTSSB VSIG1
